Paper: PMC3618335
Gene lists read by software from the paper's tables and supplementary files (Rummagene). Names were converted to human gene symbols, whatever the organism studied; row order is not kept.

Column: pone.0060045.s007.xls-analysis-Gene_name
Caption: (see Section “Discussion” for further details). Hubs and high betweenness genes are listed in **Table S1**  Description of the 272 genes. Full gene description with accession number, gene name, gene description, heritability, number of eQTL, putative cis-eQTL, genomic localization, degree, hub, betweenness, cluster, differentially expressed for pH, influent for partial correlation with pH, influent for absolute value of partial correlation with pH.(XLS)  Click here for additional data file
Genes (179): AARS1, ACBD5, ACOX1, ACTN2, ACTR6, AGPS, ALDH2, ANKRD40, ANXA7, APIP, ARFIP1, ATP2A1, ATXN7L3B, B2M, BABAM1, BEX1, BMPR2, BSG, C1orf74, C2, CALM1, CCAR1, CCDC47, CCT2, CD81, CDKN2D, CENPE, CFL2, CLPTM1L, CLTA, COA3, COMMD1, COMT, COQ4, CSDE1, CSNK1A1, CXCL12, CXCL8, DAPK1, DDX3X, DGKI, EAPP, EEF1A1, EEF1A2, EIF3CL, EMG1, EMP1, FADD, FAM151B, FBXL3, FITM1, FKBP8, FTCD, FTH1, GLRX3, GNAI2, GNG10, GPI, GTF2E1, H3-3B, HNRNPA1, HSP90B1, IK, IL13RA2, ILKAP, IMMT, ITGA8, KCTD1, KIF13B, KPNA1, LAMTOR1, LDHA, LIN52, LMF1, LPL, LSM2, MACROH2A1, MDH2, MGP, MGRN1, MGST1, MICOS13, MLEC, MRPL41, MT-ND1, MTCH1, MTIF2, MXRA8, MYH2, N4BP2, NAXE, NEB, NFU1, NUDT21, OCLN, ODC1, PABPC1, PABPN1, PARD3, PATL1, PCBP2, PDE4DIP, PDLIM7, PIK3AP1, PLOD1, PPP1R27, PPP1R2B, PRDX4, PRKG2, PRPF3, PRPF40A, PRPS1, PSMC3IP, PSMD13, PTPA, RAB40B, RBFOX2, RBFOX3, RBM24, RNASEK, RNF2, ROCK2, RPL27A, RPL6, RPL7L1, RPS11, RPS15, RPS4X, RPS5, RRAS, S100A4, SEC24A, SELENOF, SELENOH, SELENOP, SELENOW, SFXN1, SLC25A22, SLC35B2, SLC39A14, SLC6A3, SLC71A1, SLN, SMARCC2, SMDT1, SNW1, SON, SPARCL1, SSR4, STC1, SUZ12, SYNGR2, SYS1, TACC1, TBC1D15, TEC, THRB, THYN1, TJP3, TMEM126B, TMEM14C, TMEM201, TMEM223, TNNI1, TPM3, TREX1, TRIAP1, TRIM33, TYR, UBAP1, UBE2H, UBE2M, UTP23, VANGL1, XBP1, XIAP, XRCC6, ZRANB1, ZYX

Column: pone.0060045.s007.xls-analysis-Cluster
Genes (6): BAG6, C6orf47, CLIC1, GPANK1, MSH5, PRB3
